Paper: PMC12446433
Source: Rummagene, which extracts columns of genes from supplementary tables. Genes are given as human symbols even where the study used another organism, and not in the table's order.

Column: 41698_2025_1092_MOESM1_ESM.pdf-5-PLEK
Genes (10): AIF1 C1QA C1QB CD52 F13A1 FCER1G FOLR2 HCLS1 MS4A4A SIGLEC1
